Paper: PMC7932917 (part 2 of 4)
Gene lists read by software from the paper's tables and supplementary files (Rummagene). Names were converted to human gene symbols, whatever the organism studied; row order is not kept.

Column: 41375_2020_965_MOESM2_ESM.xlsx-signature_genes-Unnamed_75
Caption: and DESeq2 for RNA-Seq. Contrast matrices between selected groups are listed in Supplementary Table **S1**  Supplementary Table S1
Genes (22): NPTX1, UBXN10, FHIT, APOBEC2, MEGF9, HS3ST3A1, VDAC1, GNB5, ST7, RRP15, AIMP2, COMMD7, MATK, ZNF366, ITGAL, DNMT1, IGFBP7, HENMT1, NAALAD2, FCMR, FCER1A, GAS7

Column: 41375_2020_965_MOESM2_ESM.xlsx-signature_genes-Unnamed_76
Caption: and DESeq2 for RNA-Seq. Contrast matrices between selected groups are listed in Supplementary Table **S1**  Supplementary Table S1
Genes (20): NUDT5, SRR, GPATCH11, AFF1, WDFY4, KLF1, CST7, SH3TC1, GAPT, DGKA, SSBP3, ANK3, SLAMF1, NOG, CD22, HS3ST3B1, WDR49, LRP3, TOMM20, IGLL1

Column: 41375_2020_965_MOESM2_ESM.xlsx-signature_genes-Unnamed_77
Caption: and DESeq2 for RNA-Seq. Contrast matrices between selected groups are listed in Supplementary Table **S1**  Supplementary Table S1
Genes (21): KCNA2, CPM, GNA12, DNM1, ADGRG5, CPA3, DPF1, ASF1B, ADPRM, KAZN, FES, ZSCAN22, MRPS14, GOLT1A, STXBP5, NEIL1, LDB2, ID3, CCND2, OPTN, IQSEC2

Column: 41375_2020_965_MOESM2_ESM.xlsx-signature_genes-Unnamed_78
Caption: and DESeq2 for RNA-Seq. Contrast matrices between selected groups are listed in Supplementary Table **S1**  Supplementary Table S1
Genes (20): CAPN2, IQGAP2, SCD, LY6G5C, GPR174, DUSP10, CALR, STRN3, MGST1, FHL3, ATM, NKD2, FLT3LG, BMAL1, FCER1A, PCSK2, ATP5MC1, RAB13, PREX1, PLCG2

Column: 41375_2020_965_MOESM2_ESM.xlsx-signature_genes-Unnamed_79
Caption: and DESeq2 for RNA-Seq. Contrast matrices between selected groups are listed in Supplementary Table **S1**  Supplementary Table S1
Genes (19): RETN, DTD2, RAB44, ZNF580, TBCD, GPR183, HLA-DRB1, HEMGN, RBM47, STXBP5L, DYNLT5, MYL9, SH3GL3, SNRNP70, CAPN7, CD151, SCARB1, RNF144A, GFI1B

Column: 41375_2020_965_MOESM2_ESM.xlsx-signature_genes-Unnamed_80
Caption: and DESeq2 for RNA-Seq. Contrast matrices between selected groups are listed in Supplementary Table **S1**  Supplementary Table S1
Genes (19): NPR3, PHETA2, SLC60A1, ITGA9, CHMP5, PYGL, CDC20, SPARC, VPS54, PCCB, UROS, HBD, FBXW7, HOXB2, CHRNA7, PGBD4, MS4A1, CASP1, GPX1

Column: 41375_2020_965_MOESM2_ESM.xlsx-signature_genes-Unnamed_81
Caption: and DESeq2 for RNA-Seq. Contrast matrices between selected groups are listed in Supplementary Table **S1**  Supplementary Table S1
Genes (20): CALML4, IGLON5, MANEA, RPS21, TNFSF13B, GSDME, PROB1, TGM2, IGLL1, SMIM24, DNAJC9, MRPS12, HCST, GSN, SELENOW, USP36, EPHB6, GH1, ETS1, ZCCHC7

Column: 41375_2020_965_MOESM2_ESM.xlsx-signature_genes-Unnamed_82
Caption: and DESeq2 for RNA-Seq. Contrast matrices between selected groups are listed in Supplementary Table **S1**  Supplementary Table S1
Genes (19): S100A4, ACSBG1, ZKSCAN8, RHOU, AHNAK, PPP1R16B, SCAMP2, CFH, RPS6KA1, DKK2, CENPH, PROM1, RAD51, CSRNP1, CHMP2A, SLC2A3, SERPINB6, H3-5, AFF2

Column: 41375_2020_965_MOESM2_ESM.xlsx-signature_genes-Unnamed_83
Caption: and DESeq2 for RNA-Seq. Contrast matrices between selected groups are listed in Supplementary Table **S1**  Supplementary Table S1
Genes (22): RPS7, GPR34, STIM2, ARMCX2, FBXO7, TTC21A, HERPUD1, IL7R, IL10RA, IMPACT, CLSPN, CTSH, ITM2A, TGFBRAP1, CDK9, TARBP1, PVR, ST3GAL1, POU2F2, MRPS6, RAPGEF3, SIGLEC11

Column: 41375_2020_965_MOESM2_ESM.xlsx-signature_genes-Unnamed_84
Caption: and DESeq2 for RNA-Seq. Contrast matrices between selected groups are listed in Supplementary Table **S1**  Supplementary Table S1
Genes (20): PEX11A, PDCD6IP, TTC13, PROX2, HFE, MSRB3, ATG4B, RXFP1, CCDC93, NSG1, CAVIN1, BCL3, IRF1, SEZ6L2, ST7, TLR4, FXYD6, FGD2, TIMCC, SMAD2

Column: 41375_2020_965_MOESM2_ESM.xlsx-signature_genes-Unnamed_85
Caption: and DESeq2 for RNA-Seq. Contrast matrices between selected groups are listed in Supplementary Table **S1**  Supplementary Table S1
Genes (19): ATP2C1, PLEKHA5, NPY, TIMMDC1, CPNE2, MMP28, RARRES2, PFKM, JADE2, VPREB3, FCRL3, ARPP21, HLA-DMB, DVL1, SLC28A3, SLC22A17, RBM17, STX7, IL22

Column: 41375_2020_965_MOESM2_ESM.xlsx-signature_genes-Unnamed_86
Caption: and DESeq2 for RNA-Seq. Contrast matrices between selected groups are listed in Supplementary Table **S1**  Supplementary Table S1
Genes (20): RBPMS, CSF2RB, KIF16B, HLX, CREB1, ZFP37, ARHGAP10, MPHOSPH8, IMPA2, HCLS1, GNPDA1, LRRC75A, CD79B, ARHGAP25, MRPS23, KAZALD1, COL6A3, MYL4, PPM1G, H2BC14

Column: 41375_2020_965_MOESM2_ESM.xlsx-signature_genes-Unnamed_87
Caption: and DESeq2 for RNA-Seq. Contrast matrices between selected groups are listed in Supplementary Table **S1**  Supplementary Table S1
Genes (21): RAC2, USPL1, LRRC25, MYBL2, OAS2, TOP6BL, CAT, RPL29, MCM4, GALNT2, RHOH, TRIM2, KDELR2, IFNGR2, ZNF98, HNRNPU, RFX8, DUSP19, PHACTR4, APOC2, KLF4

Column: 41375_2020_965_MOESM2_ESM.xlsx-signature_genes-Unnamed_88
Caption: and DESeq2 for RNA-Seq. Contrast matrices between selected groups are listed in Supplementary Table **S1**  Supplementary Table S1
Genes (22): ADAMTS17, KIF18A, EZH1, MAN1A1, HS3ST1, CD74, HSD11B1, GGA2, RPGRIP1L, UFL1, ADAM28, CD6, CD302, OAS2, ATOX1, NUF2, GNAS, PTGR2, RYR3, TFDP2, TENM4, MYO1F

Column: 41375_2020_965_MOESM2_ESM.xlsx-signature_genes-Unnamed_89
Caption: and DESeq2 for RNA-Seq. Contrast matrices between selected groups are listed in Supplementary Table **S1**  Supplementary Table S1
Genes (19): CLGN, PLCXD2, TMBIM4, WNT9A, CAPN2, PALM, PTGER4, HES6, IL1RAP, BCL2A1, PLEK, HVCN1, PHLDB1, TSC22D1, ALOX15, MFGE8, SEMA4B, PRODH, DGKH

Column: 41375_2020_965_MOESM2_ESM.xlsx-signature_genes-Unnamed_90
Caption: and DESeq2 for RNA-Seq. Contrast matrices between selected groups are listed in Supplementary Table **S1**  Supplementary Table S1
Genes (21): ARHGDIG, MGAT4A, PLXDC1, HTATSF1, RHBDF1, ACSL6, CD24, KLF6, RNF103, MREG, NOL7, ADA2, DUSP4, UNC119, MKI67, ID2, ORC6, COL2A1, HSPG2, ACY3, CNTN1

Column: 41375_2020_965_MOESM2_ESM.xlsx-signature_genes-Unnamed_91
Caption: and DESeq2 for RNA-Seq. Contrast matrices between selected groups are listed in Supplementary Table **S1**  Supplementary Table S1
Genes (19): PTH2R, PIK3CG, CD99, IGFBP7, IRF7, RNF135, SPTB, ADGRE2, KLK13, AMBN, JADE3, IGSF6, ST7, TFEB, UROD, PCDH9, TXNDC5, USP2, EVI2A

Column: 41375_2020_965_MOESM2_ESM.xlsx-signature_genes-Unnamed_92
Caption: and DESeq2 for RNA-Seq. Contrast matrices between selected groups are listed in Supplementary Table **S1**  Supplementary Table S1
Genes (20): LBR, TRAT1, CMAS, CKS1B, MEF2C, CDKN1A, TCL1A, GSN, KIAA2013, MAP3K9, CFLAR, ZNF714, CLEC11A, BMF, CARMIL1, ATP2A1, UBE2E2, CAPN7, MYO7B, IFT43

Column: 41375_2020_965_MOESM2_ESM.xlsx-signature_genes-Unnamed_93
Caption: and DESeq2 for RNA-Seq. Contrast matrices between selected groups are listed in Supplementary Table **S1**  Supplementary Table S1
Genes (21): NTRK3, HS3ST3B1, INSIG2, IL2RA, CCDC149, EIF4EBP1, GFOD1, UBE2L6, LCK, ELANE, ATP2C1, TYROBP, CCNF, CIMAP3, SLC25A15, SLC4A4, MMP15, IRAK3, UNC13C, NRXN3, MTO1

Column: 41375_2020_965_MOESM2_ESM.xlsx-signature_genes-Unnamed_94
Caption: and DESeq2 for RNA-Seq. Contrast matrices between selected groups are listed in Supplementary Table **S1**  Supplementary Table S1
Genes (18): PTPRD, LCN10, PIGK, MLKL, ARPP21, PLCB4, IL3RA, TTK, BLNK, ACOT7, MRPL12, MYDGF, LEP, PLXND1, FOXP1, TRIM47, MAS1L, RIPK2

Column: 41375_2020_965_MOESM2_ESM.xlsx-signature_genes-Unnamed_95
Caption: and DESeq2 for RNA-Seq. Contrast matrices between selected groups are listed in Supplementary Table **S1**  Supplementary Table S1
Genes (20): FNDC3B, MUC1, MAP2K3, HLA-DOA, LYAR, TMEM169, FEN1, HHLA1, GPR158, AIDA, SMARCD2, FAM209B, TIPE1, GNPTAB, GIMAP2, MEST, TCF4, IL6ST, LIG4, DNAH14

Column: 41375_2020_965_MOESM2_ESM.xlsx-signature_genes-Unnamed_96
Caption: and DESeq2 for RNA-Seq. Contrast matrices between selected groups are listed in Supplementary Table **S1**  Supplementary Table S1
Genes (17): WASF1, RHBDF2, CACNB4, EHD1, RAB9B, GAL, EIF4A1, CTDSPL, A2M, SLC35E3, MGST1, ZNF273, LGMN, IQCE, FBXO8, PTPN14, ATP5PB

Column: 41375_2020_965_MOESM2_ESM.xlsx-signature_genes-Unnamed_97
Caption: and DESeq2 for RNA-Seq. Contrast matrices between selected groups are listed in Supplementary Table **S1**  Supplementary Table S1
Genes (19): INAFM2, CD9, PANX2, LDAH, IQGAP2, NUF2, FFAR1, NPDC1, COMMD5, LAT2, CYTL1, DDR1, GAS2L1, OLFM2, NME7, SEMA4A, CAVIN2, P2RY13, TAOK3

Column: 41375_2020_965_MOESM2_ESM.xlsx-signature_genes-Unnamed_98
Caption: and DESeq2 for RNA-Seq. Contrast matrices between selected groups are listed in Supplementary Table **S1**  Supplementary Table S1
Genes (16): OAZ1, CIAO2A, E2F7, PPP1R18, GSTM3, IFNAR2, IRF8, SULT1E1, PDCD1, RNF220, HLA-DPB1, GPR183, MVP, ETFB, STAT5A, LST1

Column: 41375_2020_965_MOESM2_ESM.xlsx-signature_genes-Unnamed_99
Caption: and DESeq2 for RNA-Seq. Contrast matrices between selected groups are listed in Supplementary Table **S1**  Supplementary Table S1
Genes (19): ELK3, TSC22D3, USP43, IFI44, ITGB7, OSTN, RAG1, SLC29A1, S100B, PIK3R1, ACTG1, LGR6, NFIC, TMEM163, PDE3B, EGR3, BLNK, DEPTOR, PLEK

Column: 41375_2020_965_MOESM2_ESM.xlsx-signature_genes-Unnamed_100
Caption: and DESeq2 for RNA-Seq. Contrast matrices between selected groups are listed in Supplementary Table **S1**  Supplementary Table S1
Genes (19): SEPTIN9, IKBKE, NQO1, JARID2, NPL, ZDHHC1, LMAN1L, CDC73, GIMAP6, GPR137C, PPP4R3B, LRRC8C, SLC7A7, MRPL11, ZBED2, NAP1L3, GUCY1B1, AMIGO1, ABCA13

Column: 41375_2020_965_MOESM2_ESM.xlsx-signature_genes-Unnamed_101
Caption: and DESeq2 for RNA-Seq. Contrast matrices between selected groups are listed in Supplementary Table **S1**  Supplementary Table S1
Genes (18): NOG, TIMM9, PDE6A, SERPINF1, STX16, IGLL1, P2RY14, KCNMB4, RPL13, PLAC8, PTGER2, BNIP3L, INSR, PCBP3, KCTD18, FXN, OR1J4, JCHAIN

Column: 41375_2020_965_MOESM2_ESM.xlsx-signature_genes-Unnamed_102
Caption: and DESeq2 for RNA-Seq. Contrast matrices between selected groups are listed in Supplementary Table **S1**  Supplementary Table S1
Genes (18): LILRB2, FMNL3, FYB1, SORL1, APH1B, KCTD12, DGKH, ITIH5, SLC6A16, PPCS, SNX5, NPM2, GTPBP6, TSNAXIP1, RORB, KRT18, RETSAT, IQCE

Column: 41375_2020_965_MOESM2_ESM.xlsx-signature_genes-Unnamed_103
Caption: and DESeq2 for RNA-Seq. Contrast matrices between selected groups are listed in Supplementary Table **S1**  Supplementary Table S1
Genes (21): RAC1, TBXA2R, ZNF608, CYB561, KBTBD11, CD2, NLGN1, MAP3K7CL, PSTPIP2, LTB, MSRB3, DHX33, KCTD5, ITGA2B, ARPP21, RRM1, UPF3A, PRXL2C, LAMB2, NCF2, STK32B

Column: 41375_2020_965_MOESM2_ESM.xlsx-signature_genes-Unnamed_104
Caption: and DESeq2 for RNA-Seq. Contrast matrices between selected groups are listed in Supplementary Table **S1**  Supplementary Table S1
Genes (19): FXYD2, CMTM7, RAP1A, SMIM3, RUBCNL, DLC1, MRC1, ABCD3, VPS35, MYO7B, NLGN4X, SNX22, AKT3, KLF3, SLC30A5, GCNT1, CLCC1, NETO1, LY9

Column: 41375_2020_965_MOESM2_ESM.xlsx-signature_genes-Unnamed_105
Caption: and DESeq2 for RNA-Seq. Contrast matrices between selected groups are listed in Supplementary Table **S1**  Supplementary Table S1
Genes (21): CENPO, RHOBTB1, ATP1B1, BRCC3, SLC6A16, BIRC3, FASTKD2, CKMT1B, RIC1, PABPC4, SYT1, SKA3, MAD2L2, TRIM65, IGF1R, CCR1, HES6, C3, PIK3R1, IQSEC3, CSAD

Column: 41375_2020_965_MOESM2_ESM.xlsx-signature_genes-Unnamed_106
Caption: and DESeq2 for RNA-Seq. Contrast matrices between selected groups are listed in Supplementary Table **S1**  Supplementary Table S1
Genes (22): UTP25, ACP5, HDAC8, TPBG, VAMP7, EXOSC4, RAB3D, PDZK1IP1, ADGRE1, LRRC17, PHYHD1, STYXL1, BRWD3, KLHL13, MAGED4, NEK3, DDAH2, HLA-DMA, PCDHB9, CRIP2, TSPAN32, FBXL14

Column: 41375_2020_965_MOESM2_ESM.xlsx-signature_genes-Unnamed_107
Caption: and DESeq2 for RNA-Seq. Contrast matrices between selected groups are listed in Supplementary Table **S1**  Supplementary Table S1
Genes (20): GATA2, XKR4, ITGAL, ADH4, ARMC10, AFF3, DIS3, SLC8A3, APLP2, MAPRE2, KCNE5, GBGT1, ASXL3, SORD, CD96, ZNF430, MAGI3, LCP1, MITF, PTGS2

Column: 41375_2020_965_MOESM2_ESM.xlsx-signature_genes-Unnamed_108
Caption: and DESeq2 for RNA-Seq. Contrast matrices between selected groups are listed in Supplementary Table **S1**  Supplementary Table S1
Genes (16): MPV17, RPLP1, ADAM28, NSUN2, LGALS1, PARVB, TERF1, ASIC1, FCGR2A, CALN1, CD37, CSN1S1, S100Z, MFAP4, IRF7, GPM6B

Column: 41375_2020_965_MOESM2_ESM.xlsx-signature_genes-Unnamed_109
Caption: and DESeq2 for RNA-Seq. Contrast matrices between selected groups are listed in Supplementary Table **S1**  Supplementary Table S1
Genes (19): SCMH1, LGMN, SIGLEC10, CASK, ATAD5, AHDC1, TRPV5, LRRC28, DUS3L, MID1IP1, SUCLG2, VSTM2A, CHAF1B, CCL4L1, ELF2, COX10, ADGRA3, BTF3L4, KCNK5

Column: 41375_2020_965_MOESM2_ESM.xlsx-signature_genes-Unnamed_110
Caption: and DESeq2 for RNA-Seq. Contrast matrices between selected groups are listed in Supplementary Table **S1**  Supplementary Table S1
Genes (18): KDM2A, NUDT16, CTSH, PBK, NEK10, C11orf96, LILRB4, SLC27A2, CYFIP1, CD96, HLX, PRKCB, LEF1, PLCB4, MCM10, RAB3D, REG3A, LAG3

Column: 41375_2020_965_MOESM2_ESM.xlsx-signature_genes-Unnamed_111
Caption: and DESeq2 for RNA-Seq. Contrast matrices between selected groups are listed in Supplementary Table **S1**  Supplementary Table S1
Genes (18): AGTRAP, ECE2, POLE, LPP, ITGA2B, NECAB1, FBLN1, DUSP10, FCRLA, SYNE3, DENND10, ERBB4, FBXL4, VWF, SLC13A4, ARHGAP8, PDE4DIP, YIPF4

Column: 41375_2020_965_MOESM2_ESM.xlsx-signature_genes-Unnamed_112
Caption: and DESeq2 for RNA-Seq. Contrast matrices between selected groups are listed in Supplementary Table **S1**  Supplementary Table S1
Genes (19): DGKZ, ICA1, CHRM3, CSNK1D, ARRDC2, ACY3, LRRC37B, ZNF483, MPPED2, MTA3, APOE, MT1A, NDUFAB1, USP48, DNAH14, CCNE2, CD22, TIMP2, DNASE1L3

Column: 41375_2020_965_MOESM2_ESM.xlsx-signature_genes-Unnamed_113
Caption: and DESeq2 for RNA-Seq. Contrast matrices between selected groups are listed in Supplementary Table **S1**  Supplementary Table S1
Genes (19): MS4A4A, DLL1, PPP3CA, ATXN1, TFRC, PWWP2B, IGFBP2, UBE2QL1, CORO6, MTHFD1, HEMGN, GYPB, LAX1, B3GALNT1, ECM1, HLA-DQB1, TNNI3, RETREG1, SLC35E3

Column: 41375_2020_965_MOESM2_ESM.xlsx-signature_genes-Unnamed_114
Caption: and DESeq2 for RNA-Seq. Contrast matrices between selected groups are listed in Supplementary Table **S1**  Supplementary Table S1
Genes (21): RPS21, ERVMER34-1, MCM6, ADGRG6, MAP1LC3A, PRDX3, LDLRAD4, BTG1, TRAF3IP2, IK, DPY19L2, GOLT1A, FAM20C, SH2D4B, CLIP4, BZW2, COL11A1, TMT1B, MVP, KIAA1217, LMO4

Column: 41375_2020_965_MOESM2_ESM.xlsx-signature_genes-Unnamed_115
Caption: and DESeq2 for RNA-Seq. Contrast matrices between selected groups are listed in Supplementary Table **S1**  Supplementary Table S1
Genes (21): KCNJ16, GCK, DAPP1, TXN, RAB4B, CCDC6, MYH10, STAU2, NEIL3, NBEAL2, COBLL1, NFATC3, OAS2, ANGPT1, GOLGA7, POGK, MARVELD1, PKDREJ, CD44, ADK, PMPCA

Column: 41375_2020_965_MOESM2_ESM.xlsx-signature_genes-Unnamed_116
Caption: and DESeq2 for RNA-Seq. Contrast matrices between selected groups are listed in Supplementary Table **S1**  Supplementary Table S1
Genes (20): GNA14, YPEL1, TUBB6, MANSC1, PRAG1, TNNT3, ALDH1A1, TRPV6, SYK, SLC40A1, IL2RA, NIPSNAP3A, CD44, IFT38, IL7R, METRNL, ARID5B, CD38, EEF1B2, ARMCX1

Column: 41375_2020_965_MOESM2_ESM.xlsx-signature_genes-Unnamed_117
Caption: and DESeq2 for RNA-Seq. Contrast matrices between selected groups are listed in Supplementary Table **S1**  Supplementary Table S1
Genes (20): PRMT2IP, PLEKHA5, SLC7A8, NRM, C1orf35, ZNF141, DARS2, B3GALNT1, DEPP1, GAB2, IFITM1, COX7A2L, SLC15A4, ITIH5, AKAP13, BMPR1B, LPXN, ACAA2, CLEC3B, CDKN3

Column: 41375_2020_965_MOESM2_ESM.xlsx-signature_genes-Unnamed_118
Caption: and DESeq2 for RNA-Seq. Contrast matrices between selected groups are listed in Supplementary Table **S1**  Supplementary Table S1
Genes (18): RPS6KA2, LRMDA, HYOU1, GPR82, BIN2, ADGRG6, MXD3, MYLK, GABRE, USP13, IRAK3, PLCH1, OGG1, CLSTN1, DTD1, ASH2L, MLC1, NUFIP2

Column: 41375_2020_965_MOESM2_ESM.xlsx-signature_genes-Unnamed_119
Caption: and DESeq2 for RNA-Seq. Contrast matrices between selected groups are listed in Supplementary Table **S1**  Supplementary Table S1
Genes (19): BTC, SGMS2, LY86, NUSAP1, NME4, CCNA1, SLAMF7, ZNF485, DDR1, EPHB6, HSPD1, SH3TC1, MTFMT, IL17RA, DCPS, PAX5, CCR9, SLC2A5, RNF150

Column: 41375_2020_965_MOESM2_ESM.xlsx-signature_genes-Unnamed_120
Caption: and DESeq2 for RNA-Seq. Contrast matrices between selected groups are listed in Supplementary Table **S1**  Supplementary Table S1
Genes (18): PTGER4, SPON2, PHYH, GUSB, UTF1, RBFOX2, PSD3, BACH2, CDC123, CDT1, CHAF1B, MYF5, CNN3, ACOT11, ZNF266, PDE9A, ASB9, RIC8B

Column: 41375_2020_965_MOESM2_ESM.xlsx-signature_genes-Unnamed_121
Caption: and DESeq2 for RNA-Seq. Contrast matrices between selected groups are listed in Supplementary Table **S1**  Supplementary Table S1
Genes (18): PI4KA, AKR1C3, CCDC138, GMNN, C3orf52, IDS, PDGFRB, DHRS3, SDC4, SULT2A1, GUCY2D, ZNF226, HMGCS1, PHACTR1, CORO6, TSFM, GSTA4, DNM1

Column: 41375_2020_965_MOESM2_ESM.xlsx-signature_genes-Unnamed_122
Caption: and DESeq2 for RNA-Seq. Contrast matrices between selected groups are listed in Supplementary Table **S1**  Supplementary Table S1
Genes (20): YIF1B, PIDD1, LY86, GPA33, ELK1, TSPAN7, GAS2L1, IFNAR2, LUC7L3, LZTFL1, PLD4, LBH, PEA15, TMEM43, NCR3, CDCA7L, PIAS2, MPO, PFKL, NPM3

Column: 41375_2020_965_MOESM2_ESM.xlsx-signature_genes-Unnamed_123
Caption: and DESeq2 for RNA-Seq. Contrast matrices between selected groups are listed in Supplementary Table **S1**  Supplementary Table S1
Genes (17): CD79B, CR2, SMS, PLXNA1, LZTFL1, KIF16B, GAS7, BANF1, RUNX2, MCHR2, JUNB, COMMD5, ANKRD44, NECTIN2, RUNX3, TRO, APOL3

Column: 41375_2020_965_MOESM2_ESM.xlsx-signature_genes-Unnamed_124
Caption: and DESeq2 for RNA-Seq. Contrast matrices between selected groups are listed in Supplementary Table **S1**  Supplementary Table S1
Genes (15): MDFIC, LRFN2, CLN5, CSF2RB, ACSS2, NASP, LOXHD1, RHPN1, SLC38A1, IFITM1, ATP2A1, MGAT4B, SPINT1, CACNA1C, POU2AF1

Column: 41375_2020_965_MOESM2_ESM.xlsx-signature_genes-Unnamed_125
Caption: and DESeq2 for RNA-Seq. Contrast matrices between selected groups are listed in Supplementary Table **S1**  Supplementary Table S1
Genes (19): RXRA, SORCS1, SERPINB1, QSER1, MDH2, LRATD2, BLZF1, TNFRSF10B, PAX5, SP140, CFAP251, TMT1A, TTC7A, PPT2, DOCK10, SETD7, JCHAIN, STK4, EEF1B2

Column: 41375_2020_965_MOESM2_ESM.xlsx-signature_genes-Unnamed_126
Caption: and DESeq2 for RNA-Seq. Contrast matrices between selected groups are listed in Supplementary Table **S1**  Supplementary Table S1
Genes (18): RAG2, SLC25A21, MFAP3, NTPCR, CMTM7, ARHGEF10L, SELL, CPOX, NUDT5, SQOR, ZDHHC16, CPA3, SIL1, PTPRE, DHCR24, PCBD1, CSF1R, OCEL1

Column: 41375_2020_965_MOESM2_ESM.xlsx-signature_genes-Unnamed_127
Caption: and DESeq2 for RNA-Seq. Contrast matrices between selected groups are listed in Supplementary Table **S1**  Supplementary Table S1
Genes (19): SLC25A52, PREX2, EFNB1, EFNA1, MRTFA, RBFOX2, PHOSPHO2, MCTP1, S100A6, ZNF862, KRABD4, HAAO, CD3D, IL18RAP, TRPC4AP, PRCD, IGLL1, CLEC7A, NOD2

Column: 41375_2020_965_MOESM2_ESM.xlsx-signature_genes-Unnamed_128
Caption: and DESeq2 for RNA-Seq. Contrast matrices between selected groups are listed in Supplementary Table **S1**  Supplementary Table S1
Genes (17): SMTN, TLL2, PYGL, PRKCE, GPHN, STIL, MDFIC, HACD1, ZNF652, PLA2G2D, HAVCR2, NMI, VPREB1, SHD, PDIA6, MYO5C, KLRB1

Column: 41375_2020_965_MOESM2_ESM.xlsx-signature_genes-Unnamed_129
Caption: and DESeq2 for RNA-Seq. Contrast matrices between selected groups are listed in Supplementary Table **S1**  Supplementary Table S1
Genes (14): ALDOA, INTS5, PRKD2, PLTP, PABPC4L, ETS2, UGP2, CYB561, GPM6B, ORMDL3, LMBRD1, MLC1, MBP, CXCR4

Column: 41375_2020_965_MOESM2_ESM.xlsx-signature_genes-Unnamed_130
Caption: and DESeq2 for RNA-Seq. Contrast matrices between selected groups are listed in Supplementary Table **S1**  Supplementary Table S1
Genes (16): GATAD2B, OSBPL5, MPEG1, RHAG, RCN1, ANKRD9, TANK, RPP14, SLX4IP, SOCS2, SLC7A11, CXCR4, RAB31, PSMA6, AP2B1, ZFP36L1

Column: 41375_2020_965_MOESM2_ESM.xlsx-signature_genes-Unnamed_131
Caption: and DESeq2 for RNA-Seq. Contrast matrices between selected groups are listed in Supplementary Table **S1**  Supplementary Table S1
Genes (18): TRPS1, CHAF1B, SLC7A6, SH3GLB1, MTREX, ZBED11, PTMA, ZNF467, MS4A14, TAS2R4, SYTL4, SLC4A4, SCN4A, CPA3, EREG, RICTOR, FOXM1, PSD3

Column: 41375_2020_965_MOESM2_ESM.xlsx-signature_genes-Unnamed_132
Caption: and DESeq2 for RNA-Seq. Contrast matrices between selected groups are listed in Supplementary Table **S1**  Supplementary Table S1
Genes (17): CHIC2, SCD, MSL2, IRF8, APBB1, MRPL12, PAXBP1, STRIP2, PCM1, SLC5A10, UBE2T, MED13L, ALPP, GNPDA1, MAP3K1, XPR1, SLC41A1

Column: 41375_2020_965_MOESM2_ESM.xlsx-signature_genes-Unnamed_133
Caption: and DESeq2 for RNA-Seq. Contrast matrices between selected groups are listed in Supplementary Table **S1**  Supplementary Table S1
Genes (16): GNG7, SYNE1, SLC38A1, PNMT, XRCC2, MRC1, ASIC4, PTOV1, DEPTOR, MUC22, KIAA0930, SNAP91, KNSTRN, DENND4A, STK17B, P2RY2

Column: 41375_2020_965_MOESM2_ESM.xlsx-signature_genes-Unnamed_134
Caption: and DESeq2 for RNA-Seq. Contrast matrices between selected groups are listed in Supplementary Table **S1**  Supplementary Table S1
Genes (16): CD34, OTOF, NAA35, PTPRD, DCUN1D2, GNAI1, SLC39A4, SMIM35, ZNF391, SYNCRIP, QSOX1, MMP28, CD40LG, SLC2A4, IL17RE, ZNF83

Column: 41375_2020_965_MOESM2_ESM.xlsx-signature_genes-Unnamed_135
Caption: and DESeq2 for RNA-Seq. Contrast matrices between selected groups are listed in Supplementary Table **S1**  Supplementary Table S1
Genes (16): NDN, LHFPL6, PSMA6, PABPC4, PFDN5, ICOSLG, KCTD7, SSH2, ZNF334, SERPINE1, CARD19, PXK, TOMM5, HOXA2, SP100, PTGS1

Column: 41375_2020_965_MOESM2_ESM.xlsx-signature_genes-Unnamed_136
Caption: and DESeq2 for RNA-Seq. Contrast matrices between selected groups are listed in Supplementary Table **S1**  Supplementary Table S1
Genes (17): PLEC, OR1G1, RAG1, BTN3A3, ITPR3, ERCC5, LMO2, ANAPC10, NAT1, SRI, P2RX7, MRPL41, SEC23IP, BMP6, PALLD, ADRA2A, ZBTB17

Column: 41375_2020_965_MOESM2_ESM.xlsx-signature_genes-Unnamed_137
Caption: and DESeq2 for RNA-Seq. Contrast matrices between selected groups are listed in Supplementary Table **S1**  Supplementary Table S1
Genes (20): PARP1, PLAGL1, THEMIS, CASP2, RARRES1, DNAJC21, RAG2, MLLT11, RAMAC, SEMA3E, PNMA6A, EHHADH, ZNF652, NBR1, CHRM2, BCAR3, ST8SIA6, PUS7, SPATA6, H3C8

Column: 41375_2020_965_MOESM2_ESM.xlsx-signature_genes-Unnamed_138
Caption: and DESeq2 for RNA-Seq. Contrast matrices between selected groups are listed in Supplementary Table **S1**  Supplementary Table S1
Genes (18): MAP3K11, TEDDM1, CCND2, ZNF337, CYTL1, MAP1A, MTR, HLA-A, MUC1, LDB3, WDR17, REL, SF1, INA, SLC35F2, RAPGEF1, PLXNB2, NDRG3

Column: 41375_2020_965_MOESM2_ESM.xlsx-signature_genes-Unnamed_139
Caption: and DESeq2 for RNA-Seq. Contrast matrices between selected groups are listed in Supplementary Table **S1**  Supplementary Table S1
Genes (17): CXorf49, CD180, DAPK1, ZNF654, MYO7B, NFIL3, APOBEC3C, RASAL1, CDRT4, NPM2, PALB2, MTX1, WDR26, LMO2, RNF150, ARHGEF1, IL12RB2

Column: 41375_2020_965_MOESM2_ESM.xlsx-signature_genes-Unnamed_140
Caption: and DESeq2 for RNA-Seq. Contrast matrices between selected groups are listed in Supplementary Table **S1**  Supplementary Table S1
Genes (15): ACSM3, C5AR1, ABCB4, STAT4, PPP2R5C, OSBPL8, VAMP5, PRDM16, LYRM2, FADS2, MRPS30, RGL4, CALCA, ATF7IP2, DLX6

Column: 41375_2020_965_MOESM2_ESM.xlsx-signature_genes-Unnamed_141
Caption: and DESeq2 for RNA-Seq. Contrast matrices between selected groups are listed in Supplementary Table **S1**  Supplementary Table S1
Genes (19): MCTP2, ANXA4, SHTN1, RNF152, CORO2B, DPP4, USP9Y, BMP8A, LMO7, BTLA, SAMD9L, UGT3A2, OSTM1, EFHC2, AP3M1, SYNJ2BP, MAP7, MRC2, CKS1B

Column: 41375_2020_965_MOESM2_ESM.xlsx-signature_genes-Unnamed_142
Caption: and DESeq2 for RNA-Seq. Contrast matrices between selected groups are listed in Supplementary Table **S1**  Supplementary Table S1
Genes (16): GPR87, PAK1, SMTN, ITGA1, ALDH1B1, TPSAB1, RNF5, ATOX1, IFNA7, KIT, KCNQ5, PEAR1, MRPL33, ACAP1, TMC2, EIF2D

Column: 41375_2020_965_MOESM2_ESM.xlsx-signature_genes-Unnamed_143
Caption: and DESeq2 for RNA-Seq. Contrast matrices between selected groups are listed in Supplementary Table **S1**  Supplementary Table S1
Genes (18): CXCR5, FCGR2C, PDE9A, RGS19, LAT2, FCER1G, NPR3, CD3E, PAPOLG, CD44, ADHFE1, SPAG5, FZD6, CNOT1, TFDP2, DHRS3, NT5M, BIRC3

Column: 41375_2020_965_MOESM2_ESM.xlsx-signature_genes-Unnamed_144
Caption: and DESeq2 for RNA-Seq. Contrast matrices between selected groups are listed in Supplementary Table **S1**  Supplementary Table S1
Genes (19): ROGDI, DYTN, CLEC4A, NOP14, SOWAHD, STAP2, MDM2, FLT3, PTK7, PFKFB2, ATP6V0A1, BTN2A2, CIRBP, TAGAP, CNN2, GCSH, SMARCD3, AMPD3, HACD2

Column: 41375_2020_965_MOESM2_ESM.xlsx-signature_genes-Unnamed_145
Caption: and DESeq2 for RNA-Seq. Contrast matrices between selected groups are listed in Supplementary Table **S1**  Supplementary Table S1
Genes (18): ARNT, ERGIC3, PRTFDC1, CDO1, TFF2, PIK3CG, SPTA1, PDGFRB, FYTTD1, CNTNAP1, MCM2, ANXA1, H2BC21, KHDRBS3, GRN, RORB, SIDT2, RERE

Column: 41375_2020_965_MOESM2_ESM.xlsx-signature_genes-Unnamed_146
Caption: and DESeq2 for RNA-Seq. Contrast matrices between selected groups are listed in Supplementary Table **S1**  Supplementary Table S1
Genes (16): ERG, CREBBP, CMBL, NUDCD1, CETP, H3C2, S100A4, KCNS3, SPIC, ZKSCAN5, FBRS, WDR24, IFI44, PLD4, MITF, UNG

Column: 41375_2020_965_MOESM2_ESM.xlsx-signature_genes-Unnamed_147
Caption: and DESeq2 for RNA-Seq. Contrast matrices between selected groups are listed in Supplementary Table **S1**  Supplementary Table S1
Genes (17): ZNF805, RCSD1, RTL6, PRSS23, WFS1, ADAM32, TLE1, RHBDD1, LGALSL, CNIH3, LAPTM4B, PPIG, RPL28, KITLG, CARD9, MRPS28, HES1
